Source: Rummagene, which extracts columns of genes from supplementary tables. Genes are given as human symbols even where the study used another organism, and not in the table's order.

Genes (138): ABHD3, ACTN4, ADAM15, ADAMTS13, ADCY7, AGO3, AHI1, AKAP1, ALS2CL, ANKS3, AP1G2, APH1A, ARAP1, ARTN, BAG6, BAZ2B, BCS1L, BFSP1, CACNB3, CAPN12, CARF, CDC25C, CLHC1, CLK4, COL13A1, CPLANE2, CRELD1, CREM, CYP39A1, DCLRE1C, DEF8, DENND10, DEPDC4, DNAH2, DNASE1, DPH7, EEF1D, EHMT2, EVA1A, FAM13B, FAM219B, FBXL6, FBXO44, FLRT2, FMNL1, FUZ, GABBR1, GLMP, GMIP, GPRASP2, GUSB, HCFC1R1, HELB, IGFLR1, IL15, IL17RA, IL36R, INCENP, INIP, INO80E, IQSEC2, IRF5, KHDRBS3, KLK8, KRABD5, LRP8, LRRC23, LRRC27, LRRC56, LRRC75B, MATCAP2, METTL26, MICAL1, MID1, MLH3, MPND, MRPL55, MTRF1, NAP1L4, NASP, NAV2, NLRC5, P4HA2, PARP6, PDZD2, PGAP2, PGAP3, PKD1, PPP1R12B, PRKRIP1, PRR3, PRSS12, PTK2B, RALGAPA2, RCBTB2, RNF38, SFXN2, SH3YL1, SIGIRR, SLC25A35, SLC37A4, SLC38A9, SORBS3, SPATS2L, SPIRE2, SSBP4, STAC, STK25, STK36, TASOR2, TBL1XR1, TBX3, TMEM150A, TMEM259, TMEM45A, TMEM53, TNFRSF25, TSEN15, TTC39A, U2AF1L4, UBE2C, USP21, VARS2, WDR53, XRCC3, ZDHHC4, ZMIZ2, ZMYND15, ZNF133, ZNF232, ZNF263, ZNF266, ZNF283, ZNF320, ZNF512, ZNF559, ZNF559-ZNF177, ZNF584
Column: supp_gad.305862.117_Supplemental_Tables_S1-S3.xlsx-Table_S2_hnRNPF_regulated_AS-Unnamed_0
Caption: Supplemental Material

Genes (140): ABHD3, ACTN4, ADAM15, ADAMTS13, ADCY7, AGO3, AHI1, AKAP1, ALS2CL, ANKS3, AP1G2, APH1A, ARAP1, ARTN, BAG6, BAZ2B, BCS1L, BFSP1, CACNB3, CAPN12, CARF, CDC25C, CLHC1, CLK4, COL13A1, CPLANE2, CRELD1, CREM, CYP39A1, DCLRE1C, DEF8, DENND10, DEPDC4, DNAH2, DNASE1, DPH7, EEF1D, EHMT2, EVA1A, FAM13B, FAM219B, FBXL6, FBXO44, FLRT2, FMNL1, FUZ, GABBR1, GLMP, GMIP, GPRASP2, GREP1, GUSB, HCFC1R1, HELB, IGFLR1, IKBKE, IL15, IL17RA, IL36R, INCENP, INIP, INO80E, IQSEC2, IRF5, KHDRBS3, KLK8, KRABD5, LRP8, LRRC23, LRRC27, LRRC56, LRRC75B, MATCAP2, METTL26, MICAL1, MID1, MLH3, MPND, MRPL55, MTRF1, NAP1L4, NASP, NAV2, NLRC5, P4HA2, PARP6, PDZD2, PGAP2, PGAP3, PKD1, PPP1R12B, PRKRIP1, PRR3, PRSS12, PTK2B, RALGAPA2, RCBTB2, RNF38, SFXN2, SH3YL1, SIGIRR, SLC25A35, SLC37A4, SLC38A9, SORBS3, SPATS2L, SPIRE2, SSBP4, STAC, STK25, STK36, TASOR2, TBL1XR1, TBX3, TMEM150A, TMEM259, TMEM45A, TMEM53, TNFRSF25, TSEN15, TTC39A, U2AF1L4, UBE2C, USP21, VARS2, WDR53, XRCC3, ZDHHC4, ZMIZ2, ZMYND15, ZNF133, ZNF232, ZNF263, ZNF266, ZNF283, ZNF320, ZNF512, ZNF559, ZNF559-ZNF177, ZNF584
Column: supp_gad.305862.117_Supplemental_Tables_S1-S3.xlsx-Table_S2_hnRNPF_regulated_AS-Unnamed_1
Caption: Supplemental Material

Paper: PMC5769772
